Paper: PMC4322939
Source: Rummagene, which extracts columns of genes from supplementary tables. Genes are given as human symbols even where the study used another organism, and not in the table's order.

Column: v1.xml-Table_1-Protein
Genes (7): S100B ICAM5 SNCB NRGN ENO2 GFAP BDNF
